Paper: PMC8777754
Source: Rummagene, which extracts columns of genes from supplementary tables. Genes are given as human symbols even where the study used another organism, and not in the table's order.

Column: jcdd-09-00004.nxml--Cyclic_Nucleotide_Phosphodiesterases_PDEs
Caption: cAMP are PDE3 and PDE4 isoforms, while PDE1, PDE3, and PDE5 hydrolyse cGMP [85,93] (**Table 1**)  PDEs expressed in vascular smooth muscle and their expression according to SMCs phenotypePDE1APDE1BPDE1CPDE3APDE3BPDE4DPDE5APDE7APDE7BPDE8APDE9PDE10A
Genes (11): PDE10A, PDE1A, PDE1B, PDE1C, PDE3A, PDE3B, PDE4D, PDE5A, PDE7A, PDE7B, PDE8A
